Paper: PMC12216047
Gene lists read by software from the paper's tables and supplementary files (Rummagene). Names were converted to human gene symbols, whatever the organism studied; row order is not kept.

Column: 41598_2025_6773_MOESM1_ESM.docx-1-microRNA_1
Genes (9): CAV1 COL4A1 MSRB3 PAPSS2 PDGFRB PGF PRDM1 RAB34 RNF217

Column: 41598_2025_6773_MOESM1_ESM.docx-1-target_genes
Genes (8): ARHGAP28 BRMS1L COL4A5 IP6K1 NID1 NR3C1 PER1 TSC22D4

Column: 41598_2025_6773_MOESM1_ESM.docx-1-target_genes_1
Genes (7): AKT3 ANXA5 CDH2 COL4A5 FRMD6 FSTL1 UHRF1

Column: 41598_2025_6773_MOESM1_ESM.docx-1-Unnamed_4
Genes (5): AKT3 COL5A2 FBXO17 ITGB1 NRP1
